Paper: PMC12467174
Source: Rummagene, which extracts columns of genes from supplementary tables. Genes are given as human symbols even where the study used another organism, and not in the table's order.

Column: biomolecules-15-01322.nxml-Table_1-Gene
Genes (9): ASCL1, DLX2, FOXG1, GAPDH, HPRT1, LHX8, NANOG, POU5F1, SLC18A3
